Source: Rummagene, which extracts columns of genes from supplementary tables. Genes are given as human symbols even where the study used another organism, and not in the table's order.

Genes (5): TSLP MMP8 IL1B MMP1 TIMP1
Column: JOMFP-29-117.nxml-Table_1-Node2

Paper: PMC12002587
